Paper: PMC8914544
Gene lists read by software from the paper's tables and supplementary files (Rummagene). Names were converted to human gene symbols, whatever the organism studied; row order is not kept.

Column: fnmol-15-831116.nxml--Unnamed_1
Genes (18): FOXO3 CLPP SETDB1 FGF21 PHF8 ATF5 ATF6 KDM6B HDAC1 SIRT3 SATB1 HTRA2 XBP1 UBL5 GDF15 TRAP1 ATF4 LONP1
